Gene lists read by software from the paper's tables and supplementary files (Rummagene). Names were converted to human gene symbols, whatever the organism studied; row order is not kept.

Genes (24): LIG4, PNP, IL7R, DCLRE1C, ORAI1, LCK, NHEJ1, ATM, STIM1, CORO1A, PRKDC, AK2, RAC2, STAT5B, RAG2, FOXN1, JAK3, PTPRC, MAGT1, IL2RG, CD8A, ZAP70, RAG1, ADA
Column: PED-67-e70085-s002.xlsx-Sheet2-Unnamed_3

Genes (20): FOXN1, RAG2, PNP, ADA, ATM, JAK3, IL2RG, RAG1, CD8A, STIM1, LIG4, LCK, MAGT1, AK2, PRKDC, ZAP70, IL7R, STAT5B, CORO1A, RAC2
Column: PED-67-e70085-s001.docx-0-Gene

Genes (11): STIM1, RAG2, NHEJ1, DCLRE1C, ATM, JAK3, ADA, IL7R, IL2RG, LIG4, RAG1
Column: PED-67-e70085-s003.xlsx-TableS3-Unnamed_5

Paper: PMC12130913
